Paper: PMC9205444
Gene lists read by software from the paper's tables and supplementary files (Rummagene). Names were converted to human gene symbols, whatever the organism studied; row order is not kept.

Column: Table_1.xlsx-Sheet1-Unnamed_1
Caption: cell type (29). The details for genes, which represent 22 TICs, are presented in **Table S1**  Click here for additional data file
Genes (18): CLEC4C, IFNG, ACSL4, CMA1, BACH2, PDCD1, GPR146, DDX4, IL12RB2, FCRL1, CD83, CCL5, CD68, CD8A, EVI2B, CD4, MMP9, PMCH

Column: Table_1.xlsx-Sheet1-Unnamed_2
Caption: cell type (29). The details for genes, which represent 22 TICs, are presented in **Table S1**  Click here for additional data file
Genes (17): BANK1, CXCR3, TM4SF19, LAMP3, TMPRSS6, MS4A2, HSD17B11, CHRNA6, LAIR2, CXCL13, CD19, GPNMB, SELP, IFIT1, CLEC5A, TBX21, FCRL3

Column: Table_1.xlsx-Sheet1-Unnamed_3
Caption: cell type (29). The details for genes, which represent 22 TICs, are presented in **Table S1**  Click here for additional data file
Genes (16): IFIT2, SMAD2, HS3ST2, CTLA4, CYBB, TPSAB1, AHR, CTSC, BLK, HVCN1, CCL1, GZMB, BATF, CXCR5, KDM6B, CD8B

Column: Table_1.xlsx-Sheet1-Unnamed_4
Caption: cell type (29). The details for genes, which represent 22 TICs, are presented in **Table S1**  Click here for additional data file
Genes (12): IL3RA, LAX1, IFIT3, LGMN, MEGF9, RALGPS2, STAT4, LAPTM4B, CXCR6, CXCL10, FUCA1, BTLA

Column: Table_1.xlsx-Sheet1-Unnamed_5
Caption: cell type (29). The details for genes, which represent 22 TICs, are presented in **Table S1**  Click here for additional data file
Genes (8): CD38, GATA3, CD79A, MNDA, IRF7, TFRC, CXCL13, ADPRH

Column: Table_1.xlsx-Sheet1-Unnamed_6
Caption: cell type (29). The details for genes, which represent 22 TICs, are presented in **Table S1**  Click here for additional data file
Genes (9): IL26, CD79B, TNFRSF4, RNF145, CXCL9, IL12RB2, IRF8, NLRP12, ISG20

Column: Table_1.xlsx-Sheet1-Unnamed_7
Caption: cell type (29). The details for genes, which represent 22 TICs, are presented in **Table S1**  Click here for additional data file
Genes (7): LILRA4, ANKRD10, LTA, MX1, GNLY, NETO2, PADI4

Column: Table_1.xlsx-Sheet1-Unnamed_8
Caption: cell type (29). The details for genes, which represent 22 TICs, are presented in **Table S1**  Click here for additional data file
Genes (7): ADAT2, CSF2, SELL, CD274, MX2, PHEX, GZMB

Column: Table_1.xlsx-Sheet1-Unnamed_9
Caption: cell type (29). The details for genes, which represent 22 TICs, are presented in **Table S1**  Click here for additional data file
Genes (6): RSAD2, PLD4, CASP1, TRANK1, CHST2, IFNG

Column: Table_1.xlsx-Sheet1-Unnamed_10
Caption: cell type (29). The details for genes, which represent 22 TICs, are presented in **Table S1**  Click here for additional data file
Genes (5): CTLA4, PTCRA, LY75, IL12A, TNFSF10
